Source: Rummagene, which extracts columns of genes from supplementary tables. Genes are given as human symbols even where the study used another organism, and not in the table's order.

Genes (19): RPS28, RPS29, RPS5, RPS19, RPS15, RPS26, RPS27, RPS16, RPS25, RPS13, RPS24, RPS18, RPS21, RPS20, RPS23, PSMD1, HTR1E, RPS17, FAU
Column: fcimb-13-1283094.nxml--Sample_ID
Caption: and 4 h were collected by calculating the percentage relative to the reference ( **Table 3**)  Association of the data sizes, number of AMR genes, and percentages (%) with the reference at 2, 4, and 24 h in 32 bacterial positive blood culture samplesData size, MBS1S2S3S4S5S6S7S8S9S10S11S12S13S14S15S16S17S18S19S20S21S22S23S24S25S26S27S28S29S30S31S32

Paper: PMC10773726
